Paper: PMC13581615
Source: Rummagene, which extracts columns of genes from supplementary tables. Genes are given as human symbols even where the study used another organism, and not in the table's order.

Column: 41586_2026_10864_MOESM3_ESM.xlsx-Table_S7-Supplementary_Table_7_Characteristics_and_annotations_for_the_59_genes_associated_with_TG-HDL_ratio_in_the_exome-wide_analysis
Genes (59): A1CF, ABCA1, ADCY6, AIFM2, ANGPTL3, ANGPTL4, ANGPTL8, APOA1, APOA5, APOB, APOC1, APOC3, ASGR1, AXL, CD300LG, CD36, CETP, CPT1A, CREB3L3, FGB, FNIP1, G6PC1, GALNT2, GAS6, GCKR, GLTPD2, HELZ2, HGFAC, INSR, KEAP1, LCAT, LDLR, LIPE, LIPG, LPL, NR1H3, PCK1, PCSK9, PDE3B, PKD1, PLA2G12A, PLIN1, PLIN4, PLTP, POR, PPARG, RASD1, RIC8B, SCARB1, SH2B3, SLC22A5, SLC25A30, SLC33A1, SMAD6, STAB1, TIMD4, TM6SF2, TNFRSF10B, ZNF285

Column: 41586_2026_10864_MOESM3_ESM.xlsx-Table_S26-Supplementary_Table_26_Colocalization_of_finemapped_TG-HDL_common_variants_with_liver_tissue_eQTL
Genes (149): ABCA8, ABCG5, ADGRV1, AGPAT5, ALLC, ANGPTL1, ANGPTL3, APOA2, APOA5, APOC1, APOC2, APOL6, ARF4, ARHGAP10, ARID1A, ATG14, ATOSB, ATP2B4, ATXN7L2, CACUL1, CAVIN1, CCND2, CCND3, CDK6, CELSR2, CEP43, CEP68, CETP, CHCHD10, COLEC11, CSF1, CYP26A1, CYP7A1, DDT, DDTL, DHRS11, DPH2, EEF1G, EFHD1, EML3, ENDOG, FADS1, FADS2, FAM53C, FCGR1A, FLACC1, FNDC4, FST, GAB2, GALK1, GALNT2, GBF1, GDI2, GGNBP2, GIGYF2, GPR180, GRB10, GSTA1, GSTT2B, HAX1, HDGF, HERPUD2, HKDC1, HOMER2, HPN, HSPA4, IQCN, JMJD1C, KAT8, LCAT, LIPC, LYZ, MAB21L2, MAFB, MARCHF8, MAT2A, MEGF9, MET, MIF, MIMS1, MSL2, MTMR6, MYO19, MYO9A, NDUFB6, NIPSNAP1, NR3C2, NRP1, NSG2, NTAN1, P2RX3, PCCB, PGS1, PIGW, PPP1R3B, PRKAB1, PSMC3IP, PSRC1, RALGPS2, RGS19, RIBC1, RMC1, RUFY3, RXRA, S1PR1, SARS1, SCARB1, SEMA4A, SETD5, SLC2A11, SLC33A1, SLC39A8, SNX13, SORT1, SOX17, SP4, SPATA20, SPATA31H1, SPINT2, SPOUT1, SPTLC3, SV2A, TBX10, TCAP, THRB, TIGD6, TIMD4, TIMM17B, TMEM219, TMEM52, TMEM60, TNFSF10, TOPORS, TPRG1, TUBG1, UBALD1, UBAP2L, UBE2E2, UBE2K, USP15, USP3, VEGFB, WNT9A, YEATS4, ZC3H12C, ZNF517, ZNF646, ZNF664, ZNF668

Column: 41586_2026_10864_MOESM3_ESM.xlsx-Table_S27-Supplementary_Table_27_Concordance_of_common_variants_colocalized_with_liver_cis-eQTLs_and_gene-burden_associations_for_TG-HDL_ratio
Genes (18): ABCA8, ANGPTL3, APOA5, APOC1, APOC2, CACUL1, CETP, CYP7A1, GALNT2, HPN, LCAT, MYO19, RMC1, SCARB1, SLC33A1, TIMD4, TNFSF10, VEGFB
